Source: Rummagene, which extracts columns of genes from supplementary tables. Genes are given as human symbols even where the study used another organism, and not in the table's order.

Genes (32): UBE2C, RACGAP1, PHF19, CDCA5, MTHFD1L, PRC1, FEN1, CENPM, CCNF, PDCD1, RAPGEF5, PSMB7, CCDC167, CHST12, PLS3, MND1, MCM10, STMN1, BIRC5, UHRF1, MCM2, RRM1, STOML2, TOP2A, TAFA2, UBE2T, ZWINT, CENPE, EBP, RNASEH2A, CCNB2, CENPA
Column: MSB-11-841-s003.xls-Modules_Top_30_genes-Top_30_genes_selected_based_on_network_features_for_each_module_correlated_with_TBV
Caption: the top process network obtained by the enrichment analysis in Metacore GeneGO (see also **Dataset EV1**)  Dataset EV1  Click here for additional data file

Genes (30): PRC1, KIF11, TTK, MCM10, NUF2, DONSON, KPNA2, TK1, NEK2, ASPM, GMNN, DEPDC1B, CDC20, OIP5, PTTG1, CCNA2, UHRF1, TYMS, DTL, CCNE2, DLGAP5, EZH2, PARPBP, UBE2C, NUSAP1, MELK, CDK1, PCLAF, CENPE, NCAPG
Column: MSB-11-841-s003.xls-Modules_Top_30_genes-Unnamed_1
Caption: the top process network obtained by the enrichment analysis in Metacore GeneGO (see also **Dataset EV1**)  Dataset EV1  Click here for additional data file

Genes (24): CCNB2, OIP5, GMNN, CDCA5, CCNA2, BUB1, PCLAF, KIF20A, CDC45, CEP55, CDKN3, NUSAP1, MELK, KIF11, TOP2A, CDK1, AURKA, HMMR, MND1, NCAPG, DLGAP5, CHEK1, ASPM, TYMS
Column: MSB-11-841-s003.xls-Modules_Top_30_genes-Unnamed_2
Caption: the top process network obtained by the enrichment analysis in Metacore GeneGO (see also **Dataset EV1**)  Dataset EV1  Click here for additional data file

Genes (20): PDIA5, SLC25A4, BCL2L11, POU2AF1, ITM2C, DNAJB11, IRF4, EAF2, DENND5B, SEC11C, ABCB9, CEP128, RPN2, SDF2L1, MOXD1, PDIA4, HYOU1, MTDH, KLHL14, MANF
Column: MSB-11-841-s003.xls-Modules_Top_30_genes-Unnamed_4
Caption: the top process network obtained by the enrichment analysis in Metacore GeneGO (see also **Dataset EV1**)  Dataset EV1  Click here for additional data file

Genes (17): TXNDC5, XBP1, CAMK1G, PRDX4, UAP1, GMPPB, FKBP11, SLC25A4, CD38, HSPA13, PERP, CAV1, JCHAIN, BIK, ELL2, GGH, SEC61B
Column: MSB-11-841-s003.xls-Modules_Top_30_genes-Unnamed_5
Caption: the top process network obtained by the enrichment analysis in Metacore GeneGO (see also **Dataset EV1**)  Dataset EV1  Click here for additional data file

Genes (20): GLDC, CD38, FKBP11, ITM2C, CAV1, MANF, SPATS2, JCHAIN, ABCB9, TXNDC5, GGH, CDK12, TNFRSF17, HSP90B1, ELL2, DNAJB11, IGLL1, TENT5C, CAMK1G, SEC11C
Column: MSB-11-841-s003.xls-Modules_Top_30_genes-Unnamed_6
Caption: the top process network obtained by the enrichment analysis in Metacore GeneGO (see also **Dataset EV1**)  Dataset EV1  Click here for additional data file

Genes (29): GUCY1B1, CAVIN2, CMTM5, MTURN, MPP1, JAM3, SPOCD1, PDGFC, RNF11, ASAP2, MYLK, VCL, SELP, LEPR, FHL1, CDC14B, PGRMC1, FRMD3, ABLIM3, PEAR1, TUBB1, ELOVL7, ZNF185, F13A1, BMP6, NCKAP5, P2RY12, TPM1, MMD
Column: MSB-11-841-s003.xls-Modules_Top_30_genes-Unnamed_8
Caption: the top process network obtained by the enrichment analysis in Metacore GeneGO (see also **Dataset EV1**)  Dataset EV1  Click here for additional data file

Genes (30): PPBP, SMIM3, CFAP161, CMTM5, ITGA2B, FAXDC2, CLDN5, SMOX, TAL1, GP9, GPX1, PLOD2, KIFC3, PROS1, TSPAN9, ITGB3, ELOVL7, ANKRD9, ESAM, TUBA4A, GP1BA, XPNPEP1, ARHGAP21, LAMTOR1, METTL22, H2AC11, GRB14, PF4V1, TREML1, NCKAP5
Column: MSB-11-841-s003.xls-Modules_Top_30_genes-Unnamed_9
Caption: the top process network obtained by the enrichment analysis in Metacore GeneGO (see also **Dataset EV1**)  Dataset EV1  Click here for additional data file

Genes (25): GP9, SPARC, CAVIN2, PTGS1, NRGN, CALD1, ESAM, ARHGAP18, ASAP2, ITGA2B, GNG11, TREML1, ITGB5, PDE5A, ACRBP, PTCRA, ALOX12, F13A1, CTDSPL, TSPAN9, SH3BGRL2, CTTN, TUBB1, ANKRD9, LY6G6F
Column: MSB-11-841-s003.xls-Modules_Top_30_genes-Unnamed_10
Caption: the top process network obtained by the enrichment analysis in Metacore GeneGO (see also **Dataset EV1**)  Dataset EV1  Click here for additional data file

Genes (26): SEMA6B, RPS29, EZR, ANKRD54, PTDSS1, EEF1D, TULP4, GALT, HBQ1, ZNF33B, ADIPOR1, ERCC5, TRIM58, ROPN1B, IFIT1B, ARL1, YBX3, PMM1, MRPL40, SNCA, TESC, SSNA1, WDR70, DCAF12, GUK1, ALAS2
Column: MSB-11-841-s003.xls-Modules_Top_30_genes-Unnamed_12
Caption: the top process network obtained by the enrichment analysis in Metacore GeneGO (see also **Dataset EV1**)  Dataset EV1  Click here for additional data file

Genes (25): GSPT1, MAPK13, PPIG, DSCAM, BLVRB, EWSR1, HEMGN, HECTD3, ZNF33A, SNF8, MRPL40, CTC1, CHTOP, SRRD, IGF2BP2, KRT1, AKAP7, UBE2F, DERL2, NDUFAF1, PMM1, TESC, PPP2R2A, HPS1, MIMS2
Column: MSB-11-841-s003.xls-Modules_Top_30_genes-Unnamed_13
Caption: the top process network obtained by the enrichment analysis in Metacore GeneGO (see also **Dataset EV1**)  Dataset EV1  Click here for additional data file

Genes (17): RNF213, PDZK1IP1, SLC25A39, DPYSL5, MUC6, HBE1, UBXN6, FBXO7, HBD, DMTN, TPRA1, SPRYD3, STRADB, SUGP1, EPB42, SELENBP1, AHSP
Column: MSB-11-841-s003.xls-Modules_Top_30_genes-Unnamed_14
Caption: the top process network obtained by the enrichment analysis in Metacore GeneGO (see also **Dataset EV1**)  Dataset EV1  Click here for additional data file

Genes (36): CMSS1, FAM193B, MANSC1, B4GALT5, PARP1, MEF2A, MXD1, PSG3, BCL6, SLC22A4, SNN, CEACAM3, AUTS2, IRAK3, CDS2, DSE, HEY1, C9orf72, SLAMF6, MRPS9, TRIB2, ALOX5, BID, NOTCH2, LAX1, CXCR1, MAX, ARPC5, TSLIG3A, NDEL1, SNX6, RGS18, NCOA4, RBM47, BASP1, IGFBP4
Column: MSB-11-841-s003.xls-Modules_Top_30_genes-Unnamed_16
Caption: the top process network obtained by the enrichment analysis in Metacore GeneGO (see also **Dataset EV1**)  Dataset EV1  Click here for additional data file

Genes (40): TLR6, METTL2A, ACSL1, ZNF551, ZNF805, ALG9, CPPED1, METTL17, DIS3L, USP36, PSG9, BTBD6, MSTO1, TNFRSF1A, SRGN, ZNF135, ACOT4, LILRB3, EFHC2, PPOX, OPTN, LRRC25, FRAT2, LAMP2, FPR1, DCAF7, LIN7A, MPZL1, IRAK1BP1, CXCR2, XYLT2, S100A11, TMEM45B, CEP290, TOP3B, ANKRD36B, MED1, TMEM217, TBK1, NUP43
Column: MSB-11-841-s003.xls-Modules_Top_30_genes-Unnamed_17
Caption: the top process network obtained by the enrichment analysis in Metacore GeneGO (see also **Dataset EV1**)  Dataset EV1  Click here for additional data file

Genes (18): NUMB, RNF149, PFKFB4, TLR1, ITPRIP, GCA, GK, MSRB1, STX3, RALB, REPS2, FCGR2A, LIMK2, AQP9, NFIL3, NCF4, CSF3R, PHC2
Column: MSB-11-841-s003.xls-Modules_Top_30_genes-Unnamed_18
Caption: the top process network obtained by the enrichment analysis in Metacore GeneGO (see also **Dataset EV1**)  Dataset EV1  Click here for additional data file

Genes (48): MAPK14, MNDA, RP2, DNPH1, LAGE3, MCL1, OGFRL1, SHISAL2A, SNX10, MCTP1, LYST, H2AC6, ITPRID2, DMXL2, ST8SIA4, CYB5R4, HDAC1, NDUFA7, PDCD2L, CLPP, JMJD1C, NDUFB9, SLC2A1, SNX13, BUD23, LCP2, ACSL4, DDT, NPM3, OSGIN2, PHPT1, POMGNT1, ACAP2, DUSP6, DDX3X, BLMH, ELOVL5, RESF1, SPOPL, MFSD1, UBE2W, SHOC2, CDK10, LMAN2, TLR8, MRPL55, CDC42EP3, OTULINL
Column: MSB-11-841-s003.xls-Modules_Top_30_genes-Unnamed_20
Caption: the top process network obtained by the enrichment analysis in Metacore GeneGO (see also **Dataset EV1**)  Dataset EV1  Click here for additional data file

Genes (46): PDPK1, CPEB2, CCDC186, CCDC28B, ZNF426, DCTPP1, PAFAH1B3, CMTM6, RTN4, APAF1, DNAJC8, IPMK, ITPA, NUDT1, TMEM106C, KRTCAP2, SLC12A6, PDE4B, KLHDC4, OTUD1, KIF22, TGFBR2, MEGF9, PRDM1, CPSF4, BTBD2, BOD1L1, VARS1, PHF3, ELMOD2, SLC40A1, ZNF480, MYO9A, ADSL, PHF20L1, NDUFS8, PCSK7, NHP2, UPF2, DMAP1, NDUFB8, TCP11L2, TMEM154, ILKAP, WDR54, ZFYVE16
Column: MSB-11-841-s003.xls-Modules_Top_30_genes-Unnamed_21
Caption: the top process network obtained by the enrichment analysis in Metacore GeneGO (see also **Dataset EV1**)  Dataset EV1  Click here for additional data file

Genes (9): MRPS12, PELI1, LRRK2, SPAG9, PLXNC1, SDCBP, CYRIB, NTHL1, NDUFS3
Column: MSB-11-841-s003.xls-Modules_Top_30_genes-Unnamed_22
Caption: the top process network obtained by the enrichment analysis in Metacore GeneGO (see also **Dataset EV1**)  Dataset EV1  Click here for additional data file

Genes (24): MELK, PTTG1, HMMR, NCAPG, CCNA2, GMNN, TOP2A, AURKA, CDK1, CCNE2, CEP55, NEK2, CDC20, CDKN3, BUB1, CHEK1, CENPC, CDC45, UHRF1, MCM10, KIF11, CCNB2, ZWINT, UBE2C
Column: MSB-11-841-s003.xls-PPI_analysis_gene_lists-Hub-genes_based_on_PPI_analyses_and_Gene_Significance_GS_values
Caption: the top process network obtained by the enrichment analysis in Metacore GeneGO (see also **Dataset EV1**)  Dataset EV1  Click here for additional data file

Genes (24): CHEK1, BUB1, MCM10, HMMR, CENPE, AURKA, CCNA2, CCNE2, UHRF1, NCAPG, CDC20, CDKN3, CDK1, NEK2, GMNN, MELK, CCNB2, PTTG1, ZWINT, CEP55, KIF11, CDC45, UBE2C, TOP2A
Column: MSB-11-841-s003.xls-PPI_analysis_gene_lists-Unnamed_10
Caption: the top process network obtained by the enrichment analysis in Metacore GeneGO (see also **Dataset EV1**)  Dataset EV1  Click here for additional data file

Genes (185): DYNLT2B, CCNB1, HJURP, POLE2, ACOT7, RRM2, AURKB, TPX2, COX7B, FANCI, PSAT1, CENPA, PSMB7, PLS3, RPS7, ANLN, CDKN3, LDHA, UQCRQ, CKS2, PSMA3, CTDSP2, SEC61G, RAPGEF5, SPCS3, ATAD2, UCK2, CKS1B, PRDX1, CCNA2, HMMR, ORC6, OIP5, RPA3, TRIP13, MTHFD1L, CDCA3, CTLA4, CHAC2, MCTS1, KIF23, SGO2, RAD51AP1, HIBCH, EXO1, LSM3, RRM1, KIF11, MCM7, UBE2C, STMN1, PHGDH, RBBP8, MRPL22, CCNE2, NEK2, H4C12, DLGAP5, CHEK1, PSMC2, PCNA, PSMA5, CHST12, MAD2L1, BIRC5, RPL26L1, KPNA2, TAF1B, CCNB2, NUP37, TPRG1L, MCUR1, RPL29, DTL, ZWILCH, ALG5, CCNY, CDC20, IDH2, SMC2, TUBA1B, PDCD1, CCNE1, SGO1, H2AX, KIF20A, RANBP1, MCM6, GMNN, CBX5, CENPE, DCLRE1A, PSMA6, UHRF1, ASXL2, POLA2, CDC25A, TFRC, ECT2, FCER1A, ALYREF, MCM2, TK1, AURKA, CIP2A, IL12A, BORA, RNASEH2A, RPS24, CCR9, CENPM, CDT1, FABP5, MELK, DONSON, ATP5PF, UCHL1, FBXO5, TOP2A, CENPU, GINS2, TIMM8B, BCL2L12, CDC7, SPC25, NDUFV2, LRR1, MCM4, CTNNAL1, ZWINT, MYL6B, COX17, KIF14, ELOC, EZH2, TUBB, KDELR2, SCAP, RPS21, MRPS18C, BUB1, POLQ, PSMB2, CENPN, BRCA1, MCM10, TTK, CEP55, BOLA2, CDCA5, HMGB2, CISD1, EBP, E2F2, SELENOS, NUF2, FEN1, PTTG1, GOSR2, GFPT1, NUSAP1, NCAPG, NDC80, DSCC1, BUB1B, SLC27A2, TYMS, TUBG1, PLK4, SNRPC, CDC45, STOML2, KIF15, STIL, HELLS, SNRPG, SAR1B, CCNF, UQCC2, TIPIN, ASPM, PBK, BTG3, MND1, PRC1
Column: MSB-11-841-s003.xls-PPI_analysis_stats-Unnamed_1
Caption: the top process network obtained by the enrichment analysis in Metacore GeneGO (see also **Dataset EV1**)  Dataset EV1  Click here for additional data file

Genes (33): SETD5, TRIO, MYO9B, MIB1, GRIN2B, VIL1, NR3C2, APH1A, KMT5B, TBR1, ETFB, NAA15, CACNA2D3, CUL3, CHD8, MYT1L, ASXL3, POGZ, KATNAL2, BCL11A, DYRK1A, RELN, ASH1L, GABRB3, SCN2A, ARID1B, KMT2C, ANK2, CTTNBP2, SYNGAP1, CDC42BPB, PTEN, ADNP
Column: MSB-11-841-s003.xls-Hc_Genes_Table-Hc_Gene_Symbol
Caption: the top process network obtained by the enrichment analysis in Metacore GeneGO (see also **Dataset EV1**)  Dataset EV1  Click here for additional data file

Paper: PMC4704485
